Paper: PMC9743382
Source: Rummagene, which extracts columns of genes from supplementary tables. Genes are given as human symbols even where the study used another organism, and not in the table's order.

Column: jitc-2022-005200supp002.xlsx-Supplementary_Table_3-HUGO_Gene
Genes (57): B2M BIRC5 CALR CANX CEP55 CSAG1 CT45A1 CT83 CTAG1A CTAG2 CTCFL DDX43 ERAP1 ERAP2 FBXW7 GAGE1 HLA-A HLA-B HLA-C IGF2BP3 MAGEA1 MAGEA12 MAGEA3 MAGEA4 MAGEB2 MAGEC1 MAGEC2 NLRC5 NRDC OAZ1 PASD1 PBK PDIA2 PDIA3 POLR2A PRAME PSMB1 PSMB10 PSMB2 PSMB5 PSMB8 PSMB9 SF3A1 SF3A3 SPA17 SPANXB1 SSX1 TAP1 TAP2 TAPBP TBP THOP1 TPTE TTK UBB UBC ZNF143
